Paper: PMC6841924
Source: Rummagene, which extracts columns of genes from supplementary tables. Genes are given as human symbols even where the study used another organism, and not in the table's order.

Column: 41467_2019_13105_MOESM4_ESM.xlsx-common_108_genes_changed_annota-gene
Caption: Supplementary Data 1
Genes (100): A2ML1 ADAM19 ANPEP APOC1 APOE BMAL2 CAPNS2 CBR3 CCL20 CD70 CD74 CDH13 COMMD6 CRCT1 CXCL14 CXCL2 DLX5 DSC1 DSG1 EFNA4 EMP1 F3 FERMT1 FOSL1 FOXI1 FOXQ1 GATA3 HBEGF HEPHL1 HLA-DRA IER3 IL1R2 IL1RN IL36G IRX3 ITGA6 ITGB8 KRT75 LAMA3 LAMC2 LCE3D LRATD1 LRRC75B MGP MMP9 MT-ND3 MTPN NCKAP1 NEK7 NFE2 NRN1 ODC1 PANX1 PCP2 PHLDA2 PLAU PLEK2 PLEKHG6 PRSS22 RASSF10 RGCC RHCG RPL23 RPL24 RPL27 RPL27A RPL31 RPL32 RPL34 RPL35 RPL36 RPL37 RPL37A RPL38 RPL39 RPL9 RPS12 RPS13 RPS14 RPS18 RPS20 RPS21 RPS25 RPS27 RPS27A RPS29 RPS3 RPS3A RPS6 RPS8 SERPINE1 SFRP1 SPRR2D SPRR2G TBC1D5 TGFA TNFAIP3 TPT1 UXT ZDHHC20
